Paper: PMC2987816
Source: Rummagene, which extracts columns of genes from supplementary tables. Genes are given as human symbols even where the study used another organism, and not in the table's order.

Column: pone.0014040.s005.xls-Sup_table_1-Gene
Caption: analyses; monogenic T2D and obesity genes and related disorders (as of 2008) (see Supplementary **Table S1**)  Array Design.(0.05 MB XLS)  Click here for additional data file
Genes (64): MC4R, HMGA2, FRAT1, MAGEL2, TSPAN32, GATM, SDHD, HNF1B, COPG2, HNF4A, AMPD3, GABRA5, CPA4, THADA, BEGAIN, DDC, WFS1, KCNK9, DLGAP2, INSR, DLX5, CTNNA3, LRRTM1, CDK6, ZNF264, GCK, DHCR7, KCNJ11, JAZF1, LEP, ASIP, HM13, ASCL2, SLC22A2, PCSK1, OSBPL5, GABRG3, ASB4, TP73, TSPAN8, HNF1A, DIO3, PDX1, NNAT, DIRAS3, HTR2A, GABRB3, NEUROD1, CALCR, DCN, ZNF215, PPARG, LEPR, NAP1L4, COMMD1, PRIM2, TCF7L2, NOTCH2, SLC22A3, MIA3, POMC, SLC30A8, GCKR, KLF14
